Gene lists read by software from the paper's tables and supplementary files (Rummagene). Names were converted to human gene symbols, whatever the organism studied; row order is not kept.

Genes (23): AKT1, ATP1B1, CA12, CD74, CD81, CDH17, CLIC5, DDX5, DDX60, DSG2, HLA-DQB1, IFNAR1, KRT19, LAMA5, LAMC1, MEP1A, NCF1, NID1, PIGR, RIGI, SMAD4, STAT1, STING1
Column: pone.0337408.s011.xlsx-8B-C_Network_1-Supplement_Table_8_Predicted_protein_interactions_in_Network_1_based_on_proteins_presented_in_Figure_6_and_shown_in_the_Figure_8_Network_1_diagram

Paper: PMC12685183
